Paper: PMC11663374
Gene lists read by software from the paper's tables and supplementary files (Rummagene). Names were converted to human gene symbols, whatever the organism studied; row order is not kept.

Column: dmso-17-4803.nxml-Table_2-Exposure
Genes (7): CSF1 IFNG IL1A IL20RA SLAMF1 STAMBP TNFSF14
